Paper: PMC8360489
Source: Rummagene, which extracts columns of genes from supplementary tables. Genes are given as human symbols even where the study used another organism, and not in the table's order.

Column: medi-100-e25909-s007.xlsx-Sheet1-external_gene_name
Caption: Supplemental Digital Content
Genes (147): SDC2, HS3ST3A1, EID1, MOXD1, TMEM140, SUSD5, NRP1, FGF1, CALHM2, DES, CYS1, GLT8D2, DENND5A, VIP, CFH, CDH11, MAMDC2, CMTM3, TNFSF12, NPR2, COL6A3, EFS, PLPPR4, DPYSL3, MMP11, FBLN5, NUDT10, DCLK1, JAM2, TIMP2, MEIS3, SH3BP5, EVC, PLPP7, CFL2, ATP10A, COL18A1, GULP1, EFNB3, FXYD6, CLDN11, GLI3, PNMA8A, NLGN2, LAMP5, TGFB1I1, GLIS1, ATP8B2, SALL2, PRIMA1, VCAM1, NKX3-2, SPARCL1, ZNF154, FRMD6, SYNC, C14orf132, FEZ1, KCNMB1, PRKD1, MYOC, FGF10, APBB1, PXDN, SFRP2, CD248, UCN2, CLIP4, CYBRD1, DNAJB5, PLXNA4, LAMB2, MMP23B, MMP2, NREP, INPP4A, PLA1A, LCA5, MYL9, CYP7B1, CLIC4, LAMA4, JPH2, EVC2, P2RY12, LTBP1, QKI, SYT11, RFTN1, PRPH2, NTNG2, SERPING1, CYGB, TNS2, NEXN, ELN, TLR6, RERG, ISLR2, ANKRD35, GPM6A, NRK, RSPO2, HCFC2, CDO1, BCHE, SLC39A13, ITPR1, HAMP, LAMC1, WNT7A, FIBIN, TSHZ3, CHST3, FBXL22, ZNF532, PLXNC1, GLIS2, SERPINF1, C3orf80, RARB, MAP6, LSAMP, HSPB8, POGLUT2, ADGRL2, KCNJ5, COPZ2, GGT5, GLI2, C1QTNF7, ADAM12, DDR2, KIAA1755, CLMP, GNAO1, SHISA4, PLXDC2, ACTA2, SNAI2, MMP14, LRRC32, STOM, C11orf96, C3, C8orf88, CNPY4

Column: medi-100-e25909-s006.xlsx-Sheet1-external_gene_name
Caption: Supplemental Digital Content
Genes (49): LTBP1, GGT5, SYT11, MOXD1, CYS1, ATP8B2, FGF1, CYBRD1, C3orf80, GLIS2, SYNC, JAM2, VCAM1, FBLN5, DNAJB5, CMTM3, ACTA2, TSHZ3, PLXDC2, CDH11, RFTN1, EVC, ANKRD35, QKI, ZNF532, MMP14, C14orf132, SFRP2, PLXNA4, DDR2, COPZ2, NKX3-2, CLMP, ATP10A, LAMA4, FRMD6, FIBIN, FEZ1, GLI3, FGF10, FXYD6, SDC2, SERPING1, EVC2, SERPINF1, TIMP2, PRKD1, DPYSL3, PLXNC1
